Paper: PMC9288712
Gene lists read by software from the paper's tables and supplementary files (Rummagene). Names were converted to human gene symbols, whatever the organism studied; row order is not kept.

Column: 13148_2022_Article_1303.nxml--Target_genes
Caption: extracted from the PBMCs using RNeasy Mini Kit (QIAGEN, Hilden, Germany) as previously described [**1**]  qPCR primer sequencesDNMT1DNMT3ADNMT3BTET1TET2TET3B2MTHDATDRD1DRD2DRD3DRD4DRD5IL-10ATP2B4
Genes (16): IL10, B2M, TET2, DRD3, DRD4, DNMT3B, TET3, TH, DRD5, SLC6A3, ATP2B4, DNMT1, DRD2, TET1, DNMT3A, DRD1
